Paper: PMC11652778
Source: Rummagene, which extracts columns of genes from supplementary tables. Genes are given as human symbols even where the study used another organism, and not in the table's order.

Column: mmc1.docx-1-Genes
Genes (12): NPPA, CD80, MYH6, CCN2, IL6, CD86, GAPDH, GPR18, NPPB, MYH7, MMP2, MMP9
